Paper: PMC6365517
Source: Rummagene, which extracts columns of genes from supplementary tables. Genes are given as human symbols even where the study used another organism, and not in the table's order.

Column: 41598_2018_Article_37574.nxml--Genes
Caption: linked with FDA-approved or investigational therapeutics in breast cancer studies listed on www.clinicaltrials.gov (Table **2**)  List of potentially breast cancer related genesPIK3CAAKT3NF1PIK3CBRPTORAKT1FBXW7IGF1GRB7KRASBRAFEGFRMAP2K1JAK2ERBB2ERBB3CCND1CDKN2ACDKN2BCCND3CCND2CCNE1CDK6CDK4TP53RB1NOTCH4NOTCH1ALDH1A1METFGFR1FGFR2WNT1ATMPALB2BRCA1BRCA2BARD1GATA3IL4TGFB1IL6IL15CD274CXCL9ESR1ARPGRESR2
Genes (49): AKT1 AKT3 ALDH1A1 AR ATM BARD1 BRAF BRCA1 BRCA2 CCND1 CCND2 CCND3 CCNE1 CD274 CDK4 CDK6 CDKN2A CDKN2B CXCL9 EGFR ERBB2 ERBB3 ESR1 ESR2 FBXW7 FGFR1 FGFR2 GATA3 GRB7 IGF1 IL15 IL4 IL6 JAK2 KRAS MAP2K1 MET NF1 NOTCH1 NOTCH4 PALB2 PGR PIK3CA PIK3CB RB1 RPTOR TGFB1 TP53 WNT1
